Paper: PMC5840295
Source: Rummagene, which extracts columns of genes from supplementary tables. Genes are given as human symbols even where the study used another organism, and not in the table's order.

Column: 41598_2018_21371_MOESM3_ESM.xlsx-Edited_Protein_List-Light_Blue_marks_0_detections
Caption: Supplementary Table S5
Genes (110): MATR3 HNRNPU RPL18 MOV10 RPL3 HNRNPH1 RPS9 CKAP5 RPL10A STRBP PTBP1 HNRNPH3 PARP1 RPL32 KHDRBS1 HNRNPCL1 RSL1D1 SRSF3 BCLAF1 RPL26L1 IGF2BP2 RBM4 NOP2 TUBB2B RPS3A HNRNPUL2 SF3B2 ILF2 HNRNPA2B1 RRBP1 RPL28 RPS8 RTCB ELAVL1 SF3B1 IGF2BP3 RBMX RPL6 ADAR RPL13A HNRNPM MYEF2 RPL13 HNRNPA3 RPL8 ZC3HAV1 ZNF236 SMC1A THRAP3 RPS6 TUBB6 HNRNPC MYO1B NCOA5 DDX5 SAFB RPS3 HNRNPA0 HSPA1B IGF2BP1 TUBB2A RPL7A FBL NONO TOP1 SRSF9 RPL4 SMCHD1 HNRNPH2 SNRNP200 RPS4X RBM4B RPL7 EPPK1 ATAD3B RPL14 RPS18 HNRNPA1 PABPC1 DDX21 RPL15 TUBB4A ILF3 PRPF8 HMGB2 ATAD3A RPS14 EIF4G1 TUBB3 DHX30 PTBP3 HNRNPF RPS11 ALYREF RPL27 RPL10 SUGP2 GTPBP4 RPS2 TARDBP RPL5 SYNCRIP EIF3C ZFR CKAP4 RBM14 SRPK1 SMC2 RPS13 MKI67

Column: 41598_2018_21371_MOESM3_ESM.xlsx-Deletion_Mutants-Light_Blue_marks_0_detections
Caption: Supplementary Table S5
Genes (161): KHSRP HNRNPDL XRCC6 HSPA8 EEF2 H2AC21 VDAC1 H1-10 HDAC2 LBR EEF1G SSRP1 RPL23 MDC1 RPLP2 DNTTIP2 EEF1A2 MSN HMGB2 XRCC5 ACTG1 CAPZB PA2G4 NPM1 ALYREF DNM2 CFL1 ACTBL2 PNPT1 RCC2 RPLP1 DRG1 SEPTIN11 CYFIP1 LMNB1 HDLBP EIF4A3 H2AX EIF2S2 PCBP2 DYNC1LI1 EIF4A2 POLDIP3 NME1 TCERG1 HCFC1 PSPC1 H2AC4 SNRPD3 PKM ACSL3 NDUFS1 MYL6 PHB1 FMR1 FLNC RAD50 SLC25A5 FLNA SNRPD2 NUCLEOLIN FKBP3 MRE11 RUVBL2 LMNA RCN2 CKMT1A TOP2B SLC25A6 DDX6 SLC25A3 DDX39A MYH10 WDR36 RAN RPL34 PSIP1 RPS5 HNRNPD TMPO CYFIP2 CSE1L SEPTIN7 EIF2S1 TUBA1A EIF2S3 ALDOA MYL12A AIFM1 CHTOP PPIB ENAH CBX3 CCT2 RPL9 SEPTIN6 DYNC1H1 TUBA1C SMARCC2 CKAP4 RPS7 ATP1A1 HSPA5 MYH9 IFIT1 ACTB MACROH2A1 MAP4 MOGS HSPD1 NIPSNAP2 HSD17B4 ATP5F1B NUP210 KIF4A H2AJ MTHFD1L RECQL SMC2 LRRC59 IMPDH2 TOP2A MKI67 POTEE HP1BP3 IFI16 MAP1B SMARCA1 DDX18 PIN4 H1-0 SMARCA5 GNL2 DNM3 RDX PHIP MTHFD1 XPO1 PRDX2 RPL29 RNPS1 SLC25A4 SND1 PRPF19 SEPTIN9 GLUD1 RPL32 TUFM SEPTIN8 EIF5A RCC1 CKAP5 RPL5 PRDX1 ECH1 USP39 RPLP0 DDOST NCKAP1 RPN1 PRKDC

Column: 41598_2018_21371_MOESM3_ESM.xlsx-Protein_Classificatoin_list-MATR3_interactors; 41598_2018_21371_MOESM3_ESM.xlsx-Protein_Classificatoin_list-MATR3_interactors_1; 41598_2018_21371_MOESM3_ESM.xlsx-Protein_Classificatoin_list-From_PMID_20388198
Caption: Supplementary Table S5
Genes (101): RPL13 RPL7 THRAP3 HNRNPA1 SF3B1 RPL26L1 HNRNPM ILF2 HNRNPF TUBB3 RPS14 PABPC1 RPS2 RPL8 NCOA5 HNRNPA2B1 IGF2BP3 RPL7A RPL10A RBM4B IGF2BP1 SMCHD1 BCLAF1 SMC1A RPS3A PTBP1 TUBB6 HNRNPUL2 RPS9 ZC3HAV1 MYEF2 MYO1B TUBB2A RPS13 SMC2 HNRNPH1 RRBP1 RPS8 RBM14 HNRNPH2 EPPK1 TOP1 NOP2 RBMX PARP1 FBL HNRNPCL1 HNRNPC IGF2BP2 HNRNPU RPL15 ATAD3A ILF3 SF3B2 NONO RPL18 RPL3 ATAD3B SYNCRIP RPS11 RPS18 RBM4 RPS4X DDX5 RTCB RPS3 SNRNP200 SRSF3 RPL28 EIF4G1 HSPA1B ZNF236 ZFR GTPBP4 SAFB RPS6 HNRNPA3 EIF3C PRPF8 RPL6 RPL14 HNRNPH3 ELAVL1 SUGP2 HNRNPA0 SRPK1 KHDRBS1 RPL13A RSL1D1 SRSF9 PTBP3 TUBB4A RPL27 TUBB2B MOV10 STRBP DHX30 TARDBP ADAR RPL4 RPL10

Column: 41598_2018_21371_MOESM3_ESM.xlsx-Protein_Classificatoin_list-GR50_interactors
Caption: Supplementary Table S5
Genes (129): PRRC2C U2AF2 HNRNPUL1 UBE2O UBAP2L NPM1 RPS2 RPS11 PRMT1 C1QBP DHX15 G3BP2 CHCHD2 RBM39 XRCC5 HNRNPH1 FBXO21 RBMX GCN1 RIOK1 SSB LSM14B LARP7 ILF3 DARS2 KPNB1 RPS3A SNRNP200 YBX3 PABPC4 HNRNPA1 PCBP2 GIGYF2 RPS4X FXR1 RPLP0 WDR77 NUCLEOLIN ABCF1 RPS3 HNRNPAB UBR5 PTCD3 RPS14 PSME3 POP1 RPS16 DHX30 IRS4 LARP1 HNRNPD SFPQ IGF2BP1 RPS19 CLPX MARCKS CMAS SNRPA1 PRRC2A RBM26 RBM14 CCT4 ATAD3A SRRM1 IGF2BP3 PTBP1 NONO DDX1 RPS18 LONP1 DDX3Y MRPS9 PRMT5 NAP1L4 RPN1 RPL15 RBM10 GTPBP4 SYNCRIP LBR NAP1L1 IPO7 TTN PHB1 PHB2 VDAC1 ZC3HAV1 XRCC6 POLDIP2 EIF5B HNRNPR RPS8 DDX5 YTHDF3 MATR3 MOGS CAPRIN1 RPL22 LRPPRC RPL6 TNPO1 SRRM2 DHX57 GTF3C2 HNRNPU SERBP1 RCC2 SRPK1 G3BP1 RPS25 ATXN2L PABPC1 ATP1A3 DDX21 MEPCE YTHDF2 NCBP1 ECPAS YBX1 TSR1 MYBBP1A RPS9 USP10 RPS5 DDX17 RPS17 DDX3X IMMT DHX9

Column: 41598_2018_21371_MOESM3_ESM.xlsx-Protein_Classificatoin_list-PR50_interactors
Caption: Supplementary Table S5
Genes (147): SRRM2 RPS13 SNRPA1 RPS4X CDAN1 RPL9 RPL8 MEPCE DDX3X CMAS RPL5 PABPC1 USP10 NMNAT1 RBMX RPS24 RPL7A RPS3 MRPS22 MYBBP1A DDX1 DDX18 MATR3 RPS20 G3BP2 LBR FXR1 ILF3 LARP7 RPL18A RBM14 UBE2O DDX5 PTCD3 SFPQ XRCC5 LACTB RPL15 RPL21 HNRNPM UPF1 G3BP1 RPL4 RPS2 RPL27A HNRNPH1 HNRNPUL1 RPS18 AKAP9 DHX9 DDX17 PRKAR2A HNRNPD ABCF1 YBX1 MRPS18B MTDH RPL32 NUCLEOLIN EIF2S3 RPS9 DHX15 NPM1 RPL10 RPL13 MRPS5 DCAF1 PARP1 RPL3 MRPS7 FXR2 RPS19 RPLP0 RPS7 RPL7 IGF2BP2 CAPRIN1 RPL6 NOP2 IGF2BP1 DDX3Y MRPS27 MRPS31 SRRM1 HNRNPR PABPC4 RPL30 HNRNPA3 POLDIP2 SERBP1 RPL10A MOV10 YBX3 FMR1 RPS17 DAP3 PPIB RPL11 SET HNRNPA1 EIF5B CSNK2A1 CSNK2A2 NAP1L4 PRRC2C CKAP5 MRPS2 DDX21 SRSF1 SYNCRIP PRRC2A RPL13A HNRNPC PPIF RRBP1 MRPS35 NAP1L1 MRPS9 DHX30 TOP1 RPS8 RPS3A LARP1 RPL22 PTBP1 NONO RPL12 RPS6 ATXN2L RBM10 DHX57 RPL18 RPL14 PCNT C1QBP NUFIP2 HNRNPF VDAC1 RPS16 RPS11 MOGS ZC3HAV1 IPO7 RPS25 IGF2BP3 PPIA KPNB1

Column: 41598_2018_21371_MOESM3_ESM.xlsx-Protein_Classificatoin_list-MATR3_interactors_2
Caption: Supplementary Table S5
Genes (106): RPL10A SRSF9 SAFB HNRNPM RPL18 RBM4B ADAR RPS3 RPS13 RPS8 SYNCRIP SNRNP200 HNRNPH3 RPL6 HNRNPC ELAVL1 RPS6 ZC3HAV1 DDX21 ZFR SMC2 SF3B1 RBMX HNRNPUL1 HNRNPH2 HNRNPUL2 SRSF3 EIF4G1 HSPA1B RPL28 PTBP1 HNRNPR RPS3A EPPK1 TUBB2B TARDBP RPL13 MYO1B RPL14 RPL10 PRPF8 RSL1D1 FBL IGF2BP2 MYEF2 RPL8 SRPK1 HNRNPA1 HNRNPF TUBB6 PTBP3 RBM4 TUBB3 RPL27 NCOA5 IGF2BP1 SMC1A RPL13A ILF3 TUBB2A RPL4 RPS14 HNRNPK IGF2BP3 RTCB RPL7A STRBP HNRNPCL1 MOV10 BCLAF1 RPL15 RBM14 MYBBP1A ATAD3B ILF2 HNRNPA0 RPL26L1 RPS9 RPS18 RPL3 NOP2 SUGP2 DDX5 RPL7 PABPC1 ZNF236 RPS11 KHDRBS1 RRBP1 EIF3C GTPBP4 RPS4X SF3B2 PARP1 TOP1 HNRNPA3 HNRNPU HNRNPA2B1 SMCHD1 THRAP3 HNRNPH1 RPS2 ATAD3A TUBB4A DHX30 NONO

Column: 41598_2018_21371_MOESM3_ESM.xlsx-Protein_Classificatoin_list-Nuclear_Pore_Uniprot
Caption: Supplementary Table S5
Genes (49): MCM3AP SEH1L NUP210 POM121C NUP214 GLE1 TNKS NUTF2 EIF5AL1 DDX19A NUP155 SEC13 POM121 NUP88 MVP PARP11 NUP153 RANBP2 NUP50 SENP2 RANBP17 NUP37 ENY2 NUP62 NDC1 NUP205 NPIPA1 MYO1C NUP160 AAAS NUP85 TPR AHCTF1 NUP107 NUP43 MX2 NUP58 EIF5A NUP133 NUP98 NUP42 NUP93 NUP35 XPO7 NUP188 NUP54 BICD2 DDX19B EIF5A2

Column: 41598_2018_21371_MOESM3_ESM.xlsx-Protein_Classificatoin_list-Nucleolus_uniprot
Caption: Supplementary Table S5
Genes (372): RPS3A RPP40 GAR1 PA2G4 CA9 AKAP8 UTP14C UTP6 SENP5 NF1 DROSHA NPM1 APEX1 RRP9 RPP38 RBM28 NOP56 KLK6 UTP23 ANG GPATCH2 GNL3 MDM2 HSPA9 SURF6 NVL TOE1 PNMA1 NOP14 SIN3A UBTF RRP12 MPHOSPH6 MYC RCC2 TMUB1 TSEN15 POP1 IMP4 DDX5 APTX NOC2L HAND1 ERI1 CDC14C PRKRIP1 PPP1CC POLR1B MAK16 NEK11 BCAS2 RBM19 WT1 SNU13 NOLC1 MKI67 ZNF593 FTSJ3 UTP20 IPO5 PYM1 RIOX1 ZCCHC17 FMN2 RPS19BP1 NSUN2 DHX33 ZBED6 SMG6 DDX52 NOP16 GNL3L GET3 NOL7 PES1 TCOF1 G2E3 KAT6A RPP21 LIN28B DIMT1 PNO1 DCAF17 RRP1 CDCA8 UTP15 EXOSC1 HLTF RDM1 HSPA8 KNOP1 RGS2 GTPBP10 EEF1A1 OLA1 DHX9 POLR1H NOM1 MPHOSPH10 MIDN PSPC1 ARL4D YY1AP1 RPF2 EBNA1BP2 CDKN2A JMJD6 ARL4A RASL10A GCFC2 TSEN2 TSEN54 STAU2 DAXX OASL PANO1 SIRT7 BMS1 WDR74 DDX21 EXOSC10 RBBP6 MRTO4 RSL24D1 KRT18 TUT1 WDR12 NOL12 TBL3 FGF13 C1D NIFK PPP1CA EXOSC8 RRP8 RPL5 YPEL3 S100A16 LIN28A NOL3 FRG1 XPO1 EMG1 TOP1 WDR75 RRP36 TCIM RPS3 KRR1 DIS3 NOL9 HJURP PARP1 RPL11 RPS10 POLR3K C1QBP BEND3 RPL4 RASL11A PNMA3 NLE1 PPP1CB FAM9A PARP10 ZCCHC9 RSL1D1 XRCC5 NOX4 PUM3 TENT4B TDP2 PHLDA1 NGDN PARN FBXW7 RPP30 NOL10 MDN1 GZF1 SETX DCAF13 DGCR8 BOP1 RAB34 LAS1L CEBPA ZNF274 AEN EXOSC2 MYBBP1A RRN3 TSR1 PML BAZ2A LYAR FBL TERT DDX17 KDM2B NEK2 CBFA2T3 NUSAP1 GRWD1 NOP2 NIP7 WDR36 EXOSC5 DEDD2 DHX15 PRMT2 EXOSC7 LLPH YPEL4 MYO1C RBM34 EXOSC6 EME1 CHD7 EXOSC9 UTP18 SSRP1 BYSL NSA2 NOC3L KDM5A NOL6 ZNF106 SAP30L MCRS1 BRIX1 BUD23 NAT10 DDX51 POLR1A RBM4B EIF6 URB2 TEX10 ENDOV NOL4 FEN1 HEATR1 NKRF WDR55 ATXN7 DDX31 DDX50 PPAN PWP2 EXOSC4 PIMREG NOAZFP RBM14 PDCD11 PLK3 TSPYL1 NUDT16 GEMIN4 MTDH UTP14A FMR1 GNL2 TRMT10A HNRNPM ZMAT3 ADARB1 NOL11 NHP2 C6orf89 WDR43 NONO RMP64 ADAR CERKL NLRP5 ESF1 MEAF6 SBDS FBLL1 NOP58 YPEL2 PER2 EXOSC3 DKC1 RCL1 ILF2 DNAJB1 AATF NOL8 ISG20L2 ISG20 RPS13 WDR46 RIOX2 RPL3 POLR1G TGS1 PHF8 SENP3 DDX47 USP36 FCF1 N4BP1 TTF1 SPATA24 PHF2 TSEN34 DDX18 DDX56 DDX27 PRKDC PLK4 UTP11 ARFGEF1 POLR2I RRP1B CETN3 SDAD1 PHF6 UTP25 ZPR1 URB1 DDX11 ZNF346 DEDD SPATS2L KIF20B KAT5 CHTOP MDFIC GTPBP4 SRP68 RRS1 PNMA2 MUS81 IMP3 CENPW SPIN1 DDX54 SPTY2D1 INO80B NOP53 DNAJC21 CEP85 STK35 ZNF385A PLK5 PPP1R26 ZCCHC7 NUCLEOLIN WDR3 RPF1 POLR1E TRAIP CDC14B PPID UTP4 PIN4 ARL6IP4 ILF3 P3H4 CPS1 XRN2 PAK1IP1 MRO NOC4L PINX1 ABT1 WRN MTREX REXO4

Column: 41598_2018_21371_MOESM3_ESM.xlsx-Protein_Classificatoin_list-Nuclear_Speckle_uniprot
Caption: Supplementary Table S5
Genes (28): PNN ALYREF SRSF2 SRSF1 THRAP3 RBM14 PRPF6 BCLAF1 NSRP1 PSKH1 SRSF3 THOC2 WT1 SF3B2 TRIM22 DGKQ PRPF8 CLK2 SF3B1 TUT1 SPOP POU4F2 RBM4 CASC3 NONO SFPQ RBM25 WTAP

Column: 41598_2018_21371_MOESM3_ESM.xlsx-Protein_Classificatoin_list-Cajal_body_uniprot
Caption: Supplementary Table S5
Genes (34): PRPF31 ELL ZPR1 FRG1 XPO1 SMN2 NOP10 ANKS1B WRAP53 ARIH1 TGS1 PHAX SMNDC1 SIRAL1 NPAT SART3 EAF1 RDM1 AK6 USPL1 HNRNPA2B1 DDX42 CDK2 TRIM22 HSPB7 COIL DDX46 ISG20 DKC1 NHP2 LSG1 FMR1 GAR1 ICE1

Column: 41598_2018_21371_MOESM3_ESM.xlsx-Protein_Classificatoin_list-Stress_Granules_PMID_26777405
Caption: Supplementary Table S5
Genes (406): VCP CAP1 CIRBP SMU1 BAG3 PRRC2A YWHAQ UBL4A ACTBL2 TOMM34 PURB HNRNPA3 CTNNA2 PSMD2 SAFB2 ZNF638 MBNL1 DKC1 BANF1 NOSIP ARPC1B SRI RFC3 NTMT1 CORO1B DSP DHX30 PPP2R1A TUBB3 PGAM5 CTTNBP2NL HSP90AA1 SMARCA1 ETF1 ACTR1B ACTR1A YES1 MAPK8 CAPRIN1 TIAL1 YBX3 MAGEA4 CNBP H2AZ2 ADAR HSPD1 EIF2AK1 SFPQ RC3H1 CDK1 YTHDF2 DPYSL3 PTK2 ZC3H14 PRRC2C CDC73 SMN1 FLNB SYNCRIP WDR62 RBPMS H1-10 SORBS3 STAU1 MOV10 TRIM56 ATXN2 SNTB2 CSDE1 HNRNPH2 SRSF1 CHP1 DDX19A NOP58 DST LBR METAP1 PURA IGF2BP2 CPSF3 PFN2 SYCP3 KHDRBS1 DCP1A PDCD6IP FHL1 EWSR1 NONO TXN RBBP4 TRIM25 DDX1 GNB2 EIF2S2 HMGN1 TUBA3C APEX1 EIF3B SRP9 SFN NUP98 CCT3 TNKS STIP1 ELAVL1 PPIP5K1 YTHDF1 SUGP2 CARHSP1 KHSRP EIF3F NSUN2 DPYSL2 PRKRA MSH6 RBM42 CNN3 PARG RHOA KIF23 SNRPF FASTK YWHAB DISC1 PUM1 CIP2A DCD EIF3D LARP1 DHX36 PPME1 VASP PDLIM4 ANXA6 MEX3B MAGED2 YARS1 ANXA7 CSE1L ATAD2 TRDMT1 FUS PPP1R10 PCNA PFDN4 DSTN HSPB1 CLIC4 RPS6KA3 SMG1 PDS5B ELAVL2 CELF1 SIPA1L1 RGPD3 CTNND1 DDX47 U2AF1 LSM14A CALR3 KPNA6 RNH1 FSCN1 RACK1 MCM5 IGF2BP1 MSI2 CSTF1 MFAP1 CAPZA2 KLC1 HABP4 CHCHD3 TAF15 CFL1 SUN1 STAU2 EIF3K USP10 ZFP36 TCEA1 HELZ2 EIF4G2 FBL PRMT5 PCBP2 YBX1 PELO LARP4 EIF3A H1-0 EIF3I RBM26 PQBP1 TPM2 PPP1R18 PTBP3 EIF4E PXDNL CIT PRKCA TDRD3 CASC3 ALDH18A1 LIN28A S100A9 XRN1 PFN1 CWC22 EIF2A ATAD3A DDX6 LMNA RACGAP1 LUC7L MKI67 RSL1D1 HMGA1 PHLDB2 CALML5 EIF4A1 TRIM21 BRF1 MTHFD1 ATP5F1A SPECC1L CPSF6 BRAT1 NUDC UPF1 PRMT1 DDX21 TRAF2 LSM14B TMOD3 DERA EIF4G1 POLR2B EIF4H OGG1 LUZP1 RBMS2 DDX3X TPM1 YTHDF3 CCT6A LSM3 AGO2 KANK2 PDLIM5 DZIP1 TERT TNRC6B RNF214 TUBA4A EIF3G G3BP2 DNAJA1 MSI1 SND1 TUBB8 PHB2 SRSF3 HSPA4 IGF2BP3 AKAP9 TCP1 EIF2AK2 GRB7 EPPK1 KHDRBS3 ROCK1 ATXN2L HELZ PRDX6 TUBA1C MYO6 PABPC4 HNRNPA1 SERBP1 HSPA9 RCC1 IPO8 OGFOD1 HMGB3 LEMD3 STAT1 CDC5L PAWR FXR2 PKP3 ZC3HAV1 PTGES3 SYNE1 HNRNPAB RAD21 RBFOX1 ANP32E CRYAB DAZAP1 KPNA2 EIF3M KPNB1 GFPT1 FMR1 TNPO1 STRAP SRSF4 MACF1 PAK4 DDX50 ANXA1 ZC3H7B TRIP6 UBA1 PABPC1 NUFIP2 DYNC1H1 USP5 TSC1 EIF3E IK G3BP1 MAP4 DCTN1 CHORDC1 SRRT FUBP3 RBM12B EIF3J DYRK3 HNRNPA2B1 ELAVL4 LPP MCM7 KPNA1 EIF4B CCAR1 EIF3L PKP2 ITGB1 EDC4 MAPRE1 MAP4K4 CBX1 TPT1 MAGOHB RANBP1 UBAP2L YWHAH MAEL EIF2S1 SMC4 CPEB1 PALLD PRDX1 TARDBP PARP12 NEXN TSLIG3A SORBS1 HNRNPUL1 FXR1 NUP205 PYCR1 RCC2 CNOT12 CNOT1 EIF3H NXF1 SPATS2L APOBEC3G IPO7 MEX3A PUM2 RIGI RTCB RFC4 DNAJC8 DYNLL2 TIA1 RTRAF FTSJ3 PDLIM1 CENPB MCM4 RBMS1 HNRNPK UBAP2 CPSF7 DTX3L ZC3H7A CDK2 CCDC9B S100A7A MAGED1 GSPT1 CBFB TUFM TNPO2 FAM120A FNDC3B SAMD4A RAB1A MEX3C SEC24C

Column: 41598_2018_21371_MOESM3_ESM.xlsx-Panther_RRM2del-Unnamed_22
Caption: Supplementary Table S5
Genes (102): ATP5F1B TMPO DNM3 FLNC MRE11 PRKDC H2AC4 MDC1 EEF1A2 CYFIP1 XRCC6 ACSL3 RPLP0 FKBP3 DYNC1H1 RDX CYFIP2 SMARCA1 RUVBL2 XPO1 MYH9 SLC25A3 RCC1 EIF4A2 SSRP1 NME1 KIF4A MSN PHIP MTHFD1 MOGS SMC2 NCKAP1 DDX6 IFIT1 VDAC1 PSPC1 NPM1 MTHFD1L EEF2 RPL23 H2AC21 NUCLEOLIN CFL1 DYNC1LI1 PSIP1 RCN2 NDUFS1 PRDX1 RPS5 TUFM H1-10 ALDOA TOP2A LMNB1 H2AJ MYL6 HDLBP PRDX2 XRCC5 SND1 RPLP2 TUBA1A SLC25A6 LBR EIF4A3 DDX39A DDOST RNPS1 HSPA8 PNPT1 EIF5A HSPA5 EIF2S2 PPIB H2AX RAD50 SLC25A5 SMARCA5 IFI16 TUBA1C SMARCC2 RPLP1 IMPDH2 HCFC1 DNM2 TOP2B MACROH2A1 MYL12A GLUD1 CSE1L HSD17B4 DRG1 CBX3 ENAH CCT2 PKM MAP1B MYH10 SLC25A4 NUP210 EIF2S1

Column: 41598_2018_Article_21371.nxml--Gene_Name
Caption: C-terminal AviTag sequences that enable enzymatic biotinylation of the protein for affinity capture with avidin**2**  Summary of spectral count data for the top 50 interacting proteins ranked by fold enrichment for MATR3:AviTag relative to controlsExperiment #MATR3HNRNPMSFRS14PTBP3M0QYT0ADARPRPF8A0A024R8A7PTBP1ZNF326PABPC1ILF3PABPC4(2)SNRNP200MYBBP1A(2)B2R959HNRNPA2B1DHX30IGF2BP3BCLAF1HNRNPA3SYNCRIPA0A024RC46HNRNPA1MOV10ATAD3BHNRNPUL1THRAP3DDX1HNRNPRRPL13ARPL15RPL6GTPBP4HNRNPUL2NCOA5RSL1D1SMC1AB0AZQ4MYEF2SMCHD1IGF2BP1EPPK1KHDRBS1DHX15B3KY60PRPF6ILF2LRPPRC
Genes (14): IFITM10 WNT5A MMD AMTN PDE5A RGS2 MXRA8 SPANXC IGFBP3 ST8SIA4 PTPN13 PCDH20 TNC EID1

Column: 41598_2018_Article_21371.nxml--Unnamed_0
Genes (27): SUGP2 PRPF8 GTPBP4 SYNCRIP SNRNP200 RPL6 IGF2BP3 BCLAF1 DHX15 RPL13A PABPC1 SMC1A PRPF6 LRPPRC MATR3 MOV10 SMCHD1 ATAD3B DDX1 MYEF2 NCOA5 IGF2BP1 DHX30 RPL15 THRAP3 EPPK1 RSL1D1
